Paper: PMC6099153
Source: Rummagene, which extracts columns of genes from supplementary tables. Genes are given as human symbols even where the study used another organism, and not in the table's order.

Column: fphar-09-00779.nxml--Gene
Caption: Table **1**  Sequence of primers for bone remodeling-related genesGAPDHRANKLOPGALPOCNIL-1βIL-6
Genes (5): BGLAP, GAPDH, IL6, TNFRSF11B, TNFSF11
